Paper: PMC9860447
Gene lists read by software from the paper's tables and supplementary files (Rummagene). Names were converted to human gene symbols, whatever the organism studied; row order is not kept.

Column: main.nxml--Gene_Symbol
Caption: for each gene was amplified using TaqMan ABI MGB probe and primer set assays (**Table 3**)  Target genes and TaqMan qPCR primersIL-6IL-18BCL2CASP1IRF1PINK1GAPDHPPIA
Genes (8): BCL2, CASP1, GAPDH, IL18, IL6, IRF1, PINK1, PPIA
